Gene lists read by software from the paper's tables and supplementary files (Rummagene). Names were converted to human gene symbols, whatever the organism studied; row order is not kept.

Genes (9): RNF2, HBB, HEXA, EPHA8, SV2C, EMX1, TYR, EPHB3, APP
Column: 41421_2021_276_MOESM1_ESM.docx-3-Description
Caption: insertion, eight loci for base substitutions, and two loci for base deletion (Supplementary Table **S1**)  supplymentary data

Paper: PMC8260710
